Paper: PMC12744839
Source: Rummagene, which extracts columns of genes from supplementary tables. Genes are given as human symbols even where the study used another organism, and not in the table's order.

Column: mmc1.pdf-0-Gene_symbol; mmc2.pdf-0-Gene_symbol
Genes (8): CBX5, IFI27, IFIT1, IFNB1, IRF7, ISG15, KAT7, RALB
